Paper: PMC11557414
Gene lists read by software from the paper's tables and supplementary files (Rummagene). Names were converted to human gene symbols, whatever the organism studied; row order is not kept.

Column: fchem-12-1415390.nxml-TABLE_1-Gene_name; fchem-12-1415390.nxml-TABLE_2-Targets
Genes (10): ALB ANXA1 C3 CAT CYP2C9 CYP3A4 ESR1 F2 IL10 MPO
